Paper: PMC12092769
Source: Rummagene, which extracts columns of genes from supplementary tables. Genes are given as human symbols even where the study used another organism, and not in the table's order.

Column: 41525_2025_503_MOESM2_ESM.xlsx-Supplementary_Data_1-Unnamed_12
Genes (5): ARAP2, DOCK10, DOCK8, HIVEP3, KIF1B

Column: 41525_2025_503_MOESM2_ESM.xlsx-Supplementary_Data_3-Supplementary_Data_3_-_STRING_Predicted_Protein-Protein_Interactions_for_Kinesin_like-protein_KIF1B; 41525_2025_503_MOESM2_ESM.xlsx-Supplementary_Data_3-Unnamed_5
Genes (11): KIF13B, KIF1A, KIF1B, KIF1C, KIFBP, KLC1, KLC2, MFN2, RNMT, SDHD, TMEM127
